Gene lists read by software from the paper's tables and supplementary files (Rummagene). Names were converted to human gene symbols, whatever the organism studied; row order is not kept.

Genes (284): PURB, DDT, KITLG, RPLP1, RASA1, ZBTB1, TXNIP, PCM1, GPRASP1, NREP, DNM3, DDX24, F11R, SPON1, COL6A1, TSC22D1, PNISR, UBL3, BBLN, NACA, CTSZ, SOD2, GAPDH, FAT3, DDX3X, EDF1, DERL1, ARHGAP32, RPL8, CNP, BAG3, COX7A2, DENND4C, EMP1, YEATS2, NOP53, ATP5MG, TICAM2, COX6C, TRPC1, ATP5F1E, PRDX2, AKR1C2, PCDHB10, FAP, STX2, GUCY1B1, WFS1, DEGS1, NID1, VMP1, EEF1D, PPIA, CLTB, RPL35A, ANP32E, TRIO, KIFAP3, TRIM27, SRSF3, SLC24A2, TIMM23, EPS8L2, CDC5L, CCNL1, RPP14, QNG1, SEC22B, LAMTOR2, APP, INHBC, MT1E, HEY1, MAP1LC3B, GOLGA8B, MT1X, CNPPD1, KAT8, RPS20, AKR1C1, TUBA4A, KRT14, STK35, RPL13, SCAF4, RPS3, DCTD, ITGB1, ARMC8, SPTBN1, NFIB, SEC63, CA12, JAK1, LAMB3, PDIA3, RABEP1, SNRPE, TIMM8B, ZDHHC6, RPS13, UQCR11, GDI2, KRT8, LUM, TIA1, BTF3L4, RC3H2, IGDCC4, P4HB, GNG2, CNOT8, VCAM1, FN1, CTSO, CALD1, NEMF, YAF2, RPL22, XRN2, DESI2, URI1, ANKH, EPS15, RPSA, MMP14, ZKSCAN1, ECHDC1, RUSC1, SELENOH, ACTG1, NDP, PKP1, RPS18, SMARCA4, ANKRD10, SLC30A7, ARHGEF2, RPL13A, CEBPD, NDUFA6, FAU, SRSF7, SHQ1, ABHD6, UBA52, HINT1, RO60, EBF1, KARS1, JAG1, RPS7, RPS10, RPL7A, SAT1, JMJD1C, NSMAF, NDUFA11, SLC7A6, RAB2B, TUBB4B, TALDO1, MANBA, MGP, NKTR, FHL1, MT1H, NCBP3, RPL24, TRAPPC5, EPB41L3, NDUFB2, TBCA, KRT17, DYNLL1, GLUD1, PCDH18, CALM1, PTMA, PET100, UBL5, NBPF15, FGFR1OP2, TMSB10, COG6, MT1G, EHD4, RPL23A, KLHL28, CNEP1R1, CLU, RPL10A, TUBB3, RPS19BP1, SERPINA3, KLF12, RPS25, SLC25A37, ACER3, CCL5, RPS14, EIF3K, RPL15, ZCCHC9, DDR1, BGN, PUM2, XRCC5, RPL27A, CUL3, RPS19, UBR5, UBE2K, SOCS3, SERPINB5, AK2, NBPF14, GABBR1, COX4I1, CDC42SE2, KPNB1, CSTB, TUG1, KRT6B, APOE, TMA7, SEC61G, IL4R, SFPQ, GUCD1, KRT16, PERP, NDUFS5, AK1, SOX4, SLC41A2, RPS12, TPM4, TXN, PANK3, UQCRB, RGS17, RPLP2, MT1F, REXO2, LAMC1, GNPTAB, TRPM7, MAML2, RPL18A, BPNT2, FYRD1, RALA, VCAN, TNRC6A, WASF3, TCF7L2, SNED1, TMEM230, IDI1, NASP, RPL39, DLL1, HINT3, ZNF470, RPL28, DUSP7, CDC16, PALM2AKAP2, TM9SF2, ATP5ME, RPL41, RUFY3, CHN1, SQLE, RNF146, DNM1, MT2A, RPL36AL, RBIS, RPS16, CBX3, S100A2, RPS29
Column: 13287_2022_2913_MOESM2_ESM.xlsx-工作表2-Unnamed_13
Caption: Firstly, we recruited **2**  Additional file 2. Table S1. The twenty-six stem gene sets acquired from StemChecker database to identify colorectal cancer subtype

Genes (51): LRRC3B, NRXN1, SLC10A4, GPM6B, PTN, ADAMTS3, IGDCC4, SLC1A3, ANK2, CTNND2, EDNRB, ATP1A2, ETV1, GAS1, ARX, GPM6A, DNER, CSPG5, SOX2, HS6ST2, ASCL1, MEGF10, CPE, ST6GALNAC5, FAM107A, ITGB8, FAT3, AQP4, DCX, SEMA6D, PAX6, ZIC1, FOXG1, GAP43, FABP7, LHX2, GAD1, SLC1A2, MAP2, PTPRZ1, SOX11, GRIA2, COLGALT2, LRRN1, SP8, SOX9, RFX4, TNC, SPARCL1, SALL1, AMER2
Column: 13287_2022_2913_MOESM2_ESM.xlsx-工作表2-Unnamed_14
Caption: Firstly, we recruited **2**  Additional file 2. Table S1. The twenty-six stem gene sets acquired from StemChecker database to identify colorectal cancer subtype

Genes (175): GPX8, SLC25A3, ACTRT3, INHBE, TBC1D16, HESX1, HDX, MIS18A, CMBL, ROR1, KIF23, ABCG1, ARMCX2, GIMAP7, RARS1, MCM10, DHX15, IPO5, CCNA2, NPR3, GIMAP5, RGCC, BCKDHB, ARHGDIB, MXI1, SOHLH2, PUM3, PDE4C, KMT2C, CPSF3, CENPI, CCNG1, FST, HAS2, SKP2, DIAPH3, NUSAP1, TARDBP, PRIM1, NMNAT2, TNFSF10, HMGA2, HLA-DRB5, DLGAP5, OSTC, ARMC9, HAUS1, ATP11C, KIF11, CHEK2, GNL2, RPF2, MYCN, ERCC2, BCAT1, BBS9, H4C3, POGLUT2, ARRB2, ZKSCAN7, DPH3, PTPRC, CTSH, GDF3, LIN28B, HAUS6, MRPL3, DEPDC1B, APLP1, TRPC4, MCM6, MCM4, IL10RA, BMPR1A, CTSS, EIF2AK4, FBXO22, RAD1, MLLT6, MTREX, SLC24A1, DIMT1, SAT1, EIF2B3, RCSD1, SMIM20, JUNB, ASCC3, FANCB, GIMAP1, PLAA, C14orf119, TEX10, XPOT, ALX1, CDH6, MMADHC, FZD2, RIOK2, TBCE, PLRG1, UBXN2A, XRCC5, XXYLT1, NDC80, PILRB, NREP, IARS1, HTR7, TM2D2, MTHFD1L, CCNB1, SMARCC2, RRAS2, ICMT, UGGT2, HAT1, UTP6, TMEM273, CCR1, BUB1B, PDHB, RTRAF, HDAC2, GIMAP8, CENPE, TSHZ2, MSH6, DCUN1D5, HLA-DQA1, DDX1, RARS2, ORC1, MS4A7, TRNT1, SIRAL1, CENPH, AFTPH, GBE1, KIF7, CD53, SAMM50, KIF20A, DTD1, CDC25A, FGF2, ZBTB20, FYB1, DACT1, CDC123, TET1, GIMAP6, POLE2, TRIM24, HLA-DPA1, SPDL1, PECAM1, BOD1, DNMT3B, MSH2, PAICS, PFAS, CCL26, RSAD2, SNRPD3, SNX8, MTHFD2, RAB3B, MED20, HLA-DMB, IGF2BP1, SEC11A, ADH5, UBE2K, CCDC90B
Column: 13287_2022_2913_MOESM2_ESM.xlsx-工作表2-Unnamed_15
Caption: Firstly, we recruited **2**  Additional file 2. Table S1. The twenty-six stem gene sets acquired from StemChecker database to identify colorectal cancer subtype

Genes (78): BUB1, OIP5, SPDL1, KIF14, CKS1B, SNRPA1, NEK2, DSCC1, DBF4, MCM4, CKS2, UBE2C, SMC4, NCAPH, KIF4A, BUB1B, ZWINT, CENPA, CENPU, RCC1, FBXO5, TTK, TTC13, RFC4, MELK, TALDO1, NUSAP1, ISG20L2, PBK, TPX2, SMC2, GTPBP4, CENPF, CCNB2, RAD51AP1, CEP55, RRM2, RACGAP1, ECT2, MAD2L1, MSH2, NCAPG, HMMR, MTIF2, MCM6, ATAD2, KIF15, MIS18A, GPSM2, CCNA2, HMGB2, TOP2A, ESPL1, KIF2C, CDC20, PRC1, CDKN3, BIRC5, PDSS1, RAD51, SKP2, CDC7, CCNB1, PAICS, KIF20A, TBC1D31, DLGAP5, KIF23, PCLAF, UCK2, PTTG1, KIF11, TRIP13, ASPM, FEN1, MCAM, STMN1, FOXM1
Column: 13287_2022_2913_MOESM2_ESM.xlsx-工作表2-Unnamed_16
Caption: Firstly, we recruited **2**  Additional file 2. Table S1. The twenty-six stem gene sets acquired from StemChecker database to identify colorectal cancer subtype

Genes (78): LIN28A, CYP26A1, RABGAP1L, CTSV, MAP7, NANOG, MYCN, ARFGEF1, SOX2, DCP2, PIPOX, ATP6V0E1, RXYLT1, LEFTY2, CNTNAP2, AP1M2, LPP, AASS, SEMG1, TRIM24, CRIM1, ATP6V1D, GLDC, H3-3A, SMPDL3B, PELI1, RNF44, TNNI3, PODXL, MBD2, IDO1, RNMT, CXADR, CDO1, OVOL2, RAB25, SEPHS1, COBL, HEY2, TXNRD1, TERF1, UGT8, FGFR2, MRS2, KIF5C, HFE, EPCAM, PPP1R16B, GPM6B, CLN5, FKBP1B, CCNB1IP1, RND2, DNMT3B, CRABP1, GCH1, CRKL, PRNP, MSH6, HSD17B4, BMPR1A, ALDH3B1, PHC1, CELF1, JARID2, NUP210, PSIP1, SALL2, ACAA2, PPM1E, TOX3, CRIPTO, AMT, DAPK1, FRAT2, LCK, POU5F1, SCNN1A
Column: 13287_2022_2913_MOESM2_ESM.xlsx-工作表2-Unnamed_17
Caption: Firstly, we recruited **2**  Additional file 2. Table S1. The twenty-six stem gene sets acquired from StemChecker database to identify colorectal cancer subtype

Genes (966): PERP, MARVELD2, COL7A1, NKTR, AK3, DLGAP5, PDPN, USP3, PBX1, ADAR, DDA1, GNG12, NSUN3, SIN3B, RPS3A, SERINC3, DNAJB14, TUBG1, KAT6A, EIF2AK3, H2AC25, H2AC18, POLL, UBP1, RBM39, RAB25, JUN, TERF1, GDF3, DNAJC9, UFM1, HNRNPUL1, LRIG3, SALL1, ACTR1A, DTNA, GORASP2, IFT27, OIP5, TRIM24, PHGDH, RRS1, R3HDM1, PHF8, CTSV, LIN37, PCNX3, SCGB3A2, LRRC49, CCT7, ACTMAP, OTUB1, FXYD5, SS18L2, RIC8B, ZNF286A, TMEM135, ANGPT1, MLH1, AURKA, MRPL27, PSME3IP1, COPE, SUGP2, FKBP1B, OSR1, IFT52, LRP3, PPP1R2, ATP11C, RSRC2, FRAT2, TMEM160, ING1, RPS18, PARG, GNA13, CALB1, GOLGA4, SFT2D3, GNG10, TOP2A, NT5C2, BUB3, PSMD14, EIF4ENIF1, CACNA2D2, ZNF521, LARS1, HAS2, CHD2, ISCU, DESI2, CER1, TCF20, TBL1XR1, SMG5, POLR3G, NOLC1, RPS13, FARSA, EPM2AIP1, PEX2, IGFBP3, LARP7, RASGRF2, DHRS3, DDX41, EGLN3, ARHGAP11A, SPRED1, KRT18, NDUFB3, HESX1, BRK1, CISD1, PAPSS2, UBE2S, APOA2, VRK3, ATG13, MED23, GTPBP1, DCX, INO80C, GATAD1, HEY2, SET, NIF3L1, NEDD4L, CDH1, ARF3, DMXL1, ARF4, GLUD1, CDYL, ALKBH1, TMEM60, CFAP298, CIAO2A, LEFTY2, SELENOP, LRAT, ASCC2, SUMO1, EPS15L1, ZNF684, PPP2R1A, CCT6B, TDRP, ANP32A, SCAF4, ATF4, SLC1A1, ERCC1, MLLT10, CYB5B, SLC30A7, NAALAD2, ZNF281, ZIC3, TIAM1, SPARC, USP10, ARMCX1, MORF4L1, CAND1, KCTD2, PSMB4, FXR1, UBE2W, MPDZ, CDC7, VIM, AASDH, LRFN3, TCF7L2, ZC2HC1A, C20orf96, CELF2, HHEX, APOM, VWA5A, UXS1, ZNF551, FBXO31, MAPK14, APEX2, HELLS, COTL1, GRHL2, INPP4A, FAM124A, MICA, HAPSTR1, ZNF331, CDK6, SNRPA, ACAT2, KDM2A, KIAA1143, TFB2M, ZNF664, STAT3, HBP1, RPS27A, DCTN5, ZCCHC3, PPIL3, ACADM, NAA30, CA4, RRN3, EXPH5, NFE2L3, UBC, RARB, IGF2BP3, MOV10, KDELR3, TXNDC5, GGA1, AMIGO2, LYPD1, MMP9, UBAP2, BAG6, ZSCAN10, KANK1, PLEKHG3, NOP16, KRR1, TRIP4, ACOT8, DDX39A, TOMM40L, CRIPTO, BCKDHA, RAD23A, NFS1, RAD54B, ANP32B, SLAIN2, GRK3, ABHD2, NBR1, ATP5PB, TNC, RAB38, CALM2, PARP8, ECPAS, MMP2, PIPOX, GSPT2, AP3B1, WDR62, SPRY1, KLHL18, SF3B1, BCLAF1, MAPK8, UBQLN4, CCDC174, FZD2, MAN2C1, ITGB1, ZSCAN32, RESF1, VPS35, P4HA1, DPYSL3, POLR3D, RANGAP1, FBXW11, CBX5, PTPN2, MOBP, SPAG9, BCL9L, WDR81, INTS12, DARS2, DDX49, SKIL, FEM1A, SEMA4F, ING4, SPART, NUCKS1, COL12A1, C1orf54, AKIRIN1, TAF12, PGAP3, GPC6, SCAF1, USP44, CKS2, SPIRE2, GTPBP3, TRAF7, ALKBH7, ATP5IF1, OBSL1, LEPROTL1, KCNN2, B2M, TALDO1, SNUPN, PKIG, PICALM, SUFU, ZNRF2, NVL, VOPP1, UBE2D3, UBE2T, SASH1, DNAJC8, MRE11, SART3, SAV1, TNFRSF12A, PRSS8, UBALD2, SHLD2, RAB3GAP2, ATAD2, BAG5, WDR20, LMCD1, GTF2E1, PNISR, ZEB2, FBLN1, PCLAF, MSC, NUSAP1, SGK1, NANOG, LHPP, CALD1, ELL2, WWC3, GDE1, TNRC6A, OAZ2, PRCP, SLC39A9, KDR, SERPINA1, FDPS, RNF31, RUNX1T1, ACTR1B, ID1, REST, OLFML3, MAT2B, GSK3A, FAM131B, GOLIM4, HCFC1R1, SCG5, H2AZ1, E2F3, ERH, PCBP1, CLIC4, MAP3K11, CLN3, HMG20A, DNAJC2, EOMES, ICMT, MYEF2, TARBP2, BAMBI, NDUFA13, CDS2, FOXN3, GNAI1, EXTL2, MZT2A, CDK17, CCDC93, TTF1, UIMC1, ROR1, PPFIBP1, BCAT1, POU4F1, ZNF473, DKK1, POLR1A, ACO2, EMC7, DIDO1, PKIB, PWP1, ST3GAL2, DRAM2, LINGO1, AXIN2, ZNF770, B3GALT4, EEF1E1, TMEM205, ILF2, EXOSC5, TPX2, CDC42EP4, CYP2S1, TMEM59, PIH1D1, MTMR1, FOXO3, LRRN1, NMT1, AHSA1, TMEM109, UQCR10, ADD3, ZIC2, WBP11, MDH1, GATA6, TLE2, COL4A6, SSBP3, PIM2, ILF3, NPAS2, ORC1, KIF9, IDH3A, SALL3, SLX1B, TSC22D1, TSC22D2, SLC36A4, SEMA3C, ASXL1, FANCA, TRIP10, LARGE1, NAA38, TCERG1, FZD8, SNRPE, NCAPD2, AVL9, ORC6, WDHD1, CRYZ, DNAAF9, NMU, RFX1, EXOSC9, H4C3, AP1S2, EMC9, PSMD9, UFD1, ASB1, KLHL5, THBS2, PDCL, RPRD1A, HIGD2A, PTPN1, GRIPAP1, SLC49A4, ZNF300, CEBPZ, SEC22B, CLIC1, FEM1C, TMEM87A, VRK2, MAP3K12, VAPB, TCF7L1, SLC44A1, ABHD11, HECTD2, CNN2, YJU2, SDC4, MTFR2, MAP1LC3B, KCTD15, IRX2, RPLP1, CDH2, STXBP2, TBP, RBM22, NUDT5, BZW2, SERP1, COX6A1, PEX1, HMGN4, DPYSL2, TLE3, PIGL, RBPMS, GART, KLHL4, TXNRD1, DHDDS, BCL9, KIF15, CCN1, PRPF39, IGFBP2, CLDN6, ZNF701, PKMYT1, RBM4, ROMO1, KIF26A, RNF121, ZFP42, EPHA1, PIP4P1, SFRP1, OBI1, POU2F1, CDC14B, VPS52, SERPINH1, SNRPN, HSPBAP1, VLDLR, TRIM16, ELP6, TMED10, IQCK, TBCC, KATNBL1, PSMA1, RBM14, ARID1B, ATG4C, SCNN1A, MEF2A, PPP2R3A, CNTNAP3, IWS1, PNMA1, NODAL, H2BC5, BNIP1, TMEM43, ARIH1, CYP2R1, SCNM1, SUPT4H1, RAI1, GPC4, FANCL, RABL3, FGF2, TMEM170A, BMP7, PHTF2, GAS2L1, HEXIM2, ATP6V1A, PTN, CPT1A, FHIT, TMEM108, UNC5D, ZFP36L1, UBALD1, PLEKHA3, CA2, SGMS1, GANC, COMMD7, TMEM245, DDIAS, SEC22C, STC1, LRP2, DUSP12, NME7, NSMCE3, AKIRIN2, CSNK1E, PPP2R1B, CNOT8, PIK3R2, AP2A1, EHD4, PMEL, CEPT1, ID2, RASL11B, STK36, VRTN, GBF1, RPP25, EXOC4, SNX1, WDR6, OR11H2, PSMC2, RIPK1, DUSP6, MCC, KHDRBS1, ARHGAP1, SKA2, RBFOX2, HSPA4, CLMP, CYLD, MSH2, PSMB1, CBX3, ERBB2, ZNF516, PCNA, WDTC1, FOXO1, WEE1, RIF1, HOXB5, SAT2, SNRNP70, FAM20C, PLIN2, MINDY2, CEP20, HSPA5, RETREG3, RNF2, FEZ1, YAP1, ISOC2, CDC123, CARS2, KLF7, CNBP, ZIK1, EHBP1, RPL17, DDX18, TMEM259, B4GALT6, SLC7A5, GALK2, TMEM208, LEFTY1, KNTC1, FZD10, PRR11, CDK16, CNN3, FBXL14, RBBP4, GSTCD, EEF2, JUP, MKKS, SORBS1, APH1A, FGFR1, TMT1A, PSMB5, ANKRD49, SOX2, RAB5A, CFL1, TIA1, KHSRP, GJA1, MYO3A, NEMF, SSBP2, RSPRY1, DPPA4, NAP1L2, RPL21, VIPAS39, CIBAR1, ZNF174, CCN2, TTF2, SLC7A11, IGFLR1, ENSA, WBP1L, KDM3A, KIAA1217, SC5D, HMBOX1, HNRNPA1, DYM, DPM1, MPV17L2, NOC3L, CSTF1, ARMC6, SEC24A, RAP1A, GTF2H2, TBL1X, EXD2, MCTS1, SECISBP2, FAXDC2, ZNF185, CDC16, CETN3, MUS81, RAB15, NFAT5, PSENEN, MKRN1, KATNB1, HNRNPA2B1, CAVIN3, WDR77, RPL32, OSGEP, BLCAP, MRAP2, ALG9, ZCRB1, DCAKD, DCLRE1C, CACNA1A, SFI1, FZD7, BSCL2, PDHB, SON, MAPDA, ANKRD1, PPP2R5C, SMIM3, SENP2, DTX2, RANBP10, PEA15, RNF25, DDX23, RUMY2, PHF23, OXA1L, TBC1D10B, FGFR2, RNF24, ETNK1, COMMD3, LSM5, MED25, CHST4, JARID2, NADSYN1, ANO8, FOXJ2, RASA1, F11R, AQP2, CALR, CNMD, CHCHD5, TRPC4AP, RAB17, PITX2, DHCR7, CCDC12, TIAL1, SARAF, ABCB7, DDX17, PBDC1, SMDT1, RAB5B, RYR3, CDK14, ANXA1, BUB1B, GNPTAB, MICB, APOB, ENPP2, DDX5, TTC31, TMEM63A, SLC40A1, SP2, THAP1, RGS10, FUS, CS, PSEN2, HSD17B12, BMP2, CAAP1, WDCP, TYW3, OGA, NOL6, RBP1, LCMT2, AMOTL1, GTF3C4, EIF4B, S100A11, DVL2, CXADR, TMEM123, PLPP1, DCUN1D5, C1orf21, H2AJ, ASAH1, TNPO1, MSL3, TLCD1, ANKMY2, COL4A5, AJUBA, DCAF13, MTM1, NEBL, DPH6, PPP2R3C, ZNF217, STK11IP, PRPF31, WDR36, ADO, POU5F1, WARS1, GLG1, METTL8, TIMP4, SALL2, MRPL37, RBM7, SMAD3, DNAJC16, EIF3F, GPN1, FERMT1, SFRP2, IER5L, GLA, DSCC1, GSTT2, CASP9, MOB3B, TFPT, IFI16, SUPT7L, SF3B5, GXYLT1, AP1G1, MED12, NDUFS2, OTUD7B, TMSB10, TBK1, PPP1R16B, PRORP, SRSF4, STRN, CSTF3, SULF1, HNRNPH2, CAPZA2, INF2, FANCF, TCAF1, ZNF202, C12orf60, PRPF38A, PTCD3, EIPR1, ALCAM, ACSL4, ARID5B, GYPC, EIF3D, TCEAL8, DNM2, ODF2L, UBR5, CAV1, GPR108, VCPKMT, ZIC1, LSM3, OSBPL1A, CITED2, EIF2A, TCEANC2, NIP7, DCAF11, ZNF226, EIF4G2, NDUFAF7, HLTF, PRDM14, CEP95, SGK3, PALB2, XAB2, TAL1, URM1, PRNP, SMIM7, JPT1, H2AX, CDC45, TRIM22, THAP8, DPAGT1, PREPL, CFAP36, PODXL, MORF4L2, GLIPR2, RPS26, GRPEL2, KPNA3, IL1RAPL1, CYP1B1, USP16, NUP54, COG7, JOSD1, VCAN, CACHD1, JADE1, NSD3, APLP2, UTP14A, PRPF19, TAF4B, KLF5, ZFAND6, CABLES1, IGDCC4, LAMA4, TSPAN6, NCOR1, DDX20, USP7, ZNF112, ENTPD1, CFAP68, ABRACL, DHX38, MBOAT2, ZNF398, ABCF2
Column: 13287_2022_2913_MOESM2_ESM.xlsx-工作表2-Unnamed_18
Caption: Firstly, we recruited **2**  Additional file 2. Table S1. The twenty-six stem gene sets acquired from StemChecker database to identify colorectal cancer subtype

Genes (277): YJU2, BMP7, IER5L, STAT3, KLHL5, GNG10, CAPZA2, THBS2, USP44, SOX17, MAN2C1, EXOSC9, ATAD2, ZIC3, HHEX, SPRED1, NR2F2, MTM1, DPH6, EIF2S1, URM1, DKK1, PARG, LRRN1, POU5F1, TMEM170A, DPYSL3, SUPT7L, KDM3A, DDX31, SGMS1, TALDO1, ICMT, LEFTY2, PRR11, ADD3, HESX1, GTPBP1, PRPF31, NUDT5, RNF24, STMN2, SSBP2, KLHL4, ORC1, MAGED2, ELAVL2, REST, ABTB2, BLCAP, CNTNAP3, HOXB5, SRSF4, DUSP12, SFXN1, SOX2, JADE1, RIF1, UBR5, SORBS1, UFM1, KLF5, LARGE1, COMMD7, CDC7, KIF15, H2AJ, PNISR, TBL1XR1, SNX5, KCNMB4, DUSP6, RPL32, NCBP1, OBSL1, RASGRF2, FGFR2, TJP3, ZKSCAN5, WDR20, AMIGO2, CDH1, FICD, KDR, FGF2, RESF1, ANKRD1, NEFM, SFRP1, GNPTAB, DTNA, GTPBP3, PAK1, FUS, OLFML3, JUP, TAF12, IL1RAPL1, JPT1, PRKRIP1, DHDDS, LAMA4, PHGDH, ANO8, CA2, IFI16, SKA2, PSMA3, HMGB2, ZEB2, CA4, TAL1, NFE2L3, DHRS3, EOMES, ENTPD1, AASDH, GJA1, NPLOC4, CACNA2D2, KIFBP, TLE3, TRIP4, OGA, MLLT10, FGFR1, PIP5K1C, JUND, NANOG, OBI1, RAD54B, MMP2, RPS18, KATNBL1, ALKBH1, MSC, USP7, HMG20A, KLF7, COMMD3, RDH10, UBE2D3, TRPS1, PHF8, FOXO1, GAS1, POLR3G, NEFL, ZIC1, TXN2, HAS2, RBM22, TSC22D1, WEE1, AUH, ANKHD1, SMIM3, GLDC, CBY1, PIPOX, GRID2, TRIM22, NUCKS1, PBDC1, MCC, BUB1B, DPYSL2, ATP6V1D, KAT6A, ZHX2, CABLES1, ACD, SULF1, PRPS1, NAA30, GPC3, CDC14B, BAG5, PDCL, MED12, NAALAD2, MKRN1, FRAT2, GTF3C4, GAP43, SMG5, TOP2A, OR11H2, CPT1A, ID2, SFRP2, PPP2R1B, LRFN3, CDK17, PARD3, DBR1, MAP3K3, LINGO1, CDYL, DNAJC9, LSG1, GRHL2, MRPL13, MEIS2, PRPF38A, B3GALT4, OSR1, SKIL, RIC8B, FBXW11, WDFY3, TSTD2, WDR36, JOSD1, EPHA1, CDK14, RPS3A, RAB5A, BAMBI, CCN2, TGIF2, ENPP2, TCF12, RAD51C, GPS1, SLC44A1, SALL1, INF2, LRAT, ZFP36L1, FZD10, NEBL, COL12A1, VPS52, KCNN2, RFNG, PPP2R3A, TRA2A, PTPN2, GADD45G, ZDHHC6, TCF20, TNC, TCF4, GATA6, ARPC5, MYEF2, PRDM14, CHST5, DPPA4, CAVIN3, ZIC2, ARID1B, ROR1, CDC50A, CRIPTO, PLAA, WDR70, MED11, CDC123, SNRPN, TRIM24, JARID2, TCF7L1, IRX2, SET, TFPT, FEZ1, KIAA1143, PLPP1, ARMCX5, KANK1, BUB3, PCLAF, TNRC6A, LHPP, SPAG9
Column: 13287_2022_2913_MOESM2_ESM.xlsx-工作表2-Unnamed_19
Caption: Firstly, we recruited **2**  Additional file 2. Table S1. The twenty-six stem gene sets acquired from StemChecker database to identify colorectal cancer subtype

Genes (716): HMG20A, FZD2, RIC8B, CACNA2D2, CDC14B, DHX38, RPS3A, TJP3, MLLT10, XAB2, ACOX1, MYO9A, RAD23A, GGA1, DKK1, SGK3, PSMC2, MINDY2, CA2, VWA5A, CEP41, MRPS27, GSPT2, HESX1, STXBP2, NIP7, SGTA, RIPK1, SORT1, TAF12, MYNN, MKKS, ACTMAP, ZFP36L1, TMEM108, TMEM63A, FBXL19, POU5F1, THBS2, DHDDS, NOC3L, DGLUCY, PIH1D1, IFI16, PPP2R3A, MRPS18B, CIAO2A, ODF2L, SASH1, RRS1, RMI1, CEP89, GNA13, FGFR1, SALL1, GUCD1, LSG1, CFL1, LARP7, PRNP, NOTCH1, CAPZA2, HSPA13, ROR1, TCAF1, ZNF281, ZIK1, SP2, NUSAP1, CYB5R2, HSP90B1, C20orf96, TMEM160, PRSS8, HELLS, PPP2R1A, ENPP2, TMEM109, ADGRL1, HLTF, MCTS1, KIAA0319L, ACIN1, CDYL, JADE1, MOBP, FEM1A, TIA1, COL12A1, SCNM1, RFX1, PRORP, TPM3, NDUFA2, CSNK1E, CDH3, HNRNPUL1, EGLN3, DDX5, FARSA, PRPF38A, GADD45G, ABLIM1, UIMC1, LSM3, MTM1, UBQLN4, DIDO1, SF3B5, SNX1, ICMT, EXOC5, PTPN3, RDH11, ID1, CETN3, ZFYVE19, TSTD2, SPIRE1, POLR3E, FTL, CDC7, PCNX3, VASH2, GRK6, UBR5, SUFU, HUWE1, AK3, RNF31, FRAT2, PGAP3, COMMD7, CBX3, TBP, ADAR, TALDO1, MRPS11, NUP160, POLR3G, COMMD3, PIPOX, FXYD5, H2AC18, H4C3, TOP2A, HNRNPK, LHPP, SLC39A1, CPT1A, ENSA, CAVIN3, CDH2, CCDC93, UBR1, ZC4H2, MAN2C1, PSEN2, MAP3K11, JPT1, PHF23, SSR4, PIF1, SH3GL3, CA4, VPS52, RGS10, WBP11, NDUFB8, GBF1, RAB4B, NSUN3, DPPA4, PWP1, E2F3, TMEM123, ARF4, BMP7, ZIC3, TIMM9, ZNF217, ARL4D, MAPRE2, BDH2, TSLIG3A, GPC6, PNISR, HAS2, SFRP1, DNAJC16, JARID2, IER5L, FANCF, VPS35, C1orf54, RNF24, OAZ2, ING4, MAT2B, CDK6, EEF2, HMOX1, ADD3, MDC1, PUM1, ACTR1A, LEFTY1, ILF2, FICD, TARBP2, USP49, OLFML3, RBM22, FZD10, RDH10, PPP1R2, USP44, RPL7, DDX17, NOL6, HNRNPL, USP7, SNRPA, AJUBA, SPCS2, NUDT4, VASP, PER2, MORF4L1, NEBL, ATF4, EPHA1, LAMA4, RRN3, INHBA, AUH, RESF1, MED17, MPND, BCAT1, LRFN3, OARD1, DNM2, RBBP9, MRPL47, STC1, SDHD, OIP5, CTH, PPP1R11, TAL1, RPS29, GJA1, PRPSAP1, PRKAR1A, GNPTAB, CDK17, SCAF4, DUSP6, SNRPD3, FAM76B, USP25, EXOSC9, CISD1, KATNBL1, LRP2, NSD3, NAA30, ZNF770, TIMP4, ZNF646, ZNF701, CASP9, DPH6, KIAA1143, SMIM3, TCF7L1, AQP2, SDE2, MLH1, NCDN, TLE3, LRRN1, EMC9, RASA1, REST, NAA38, VAT1, BCKDHA, IWS1, NME7, DARS2, EXOSC5, TRA2A, PCF11, DPP3, ANKHD1, ANKRD1, CACHD1, VRTN, CALM2, ZCRB1, B4GALT6, PPP2R5C, OBI1, ARF3, LEFTY2, ELAVL2, RBM23, POLDIP3, USO1, FIP1L1, COPS7A, PHAX, SCAF1, ERBB2, FUS, FGF2, GGPS1, OSGEP, TRPC4AP, RAB15, SNAPC1, TRIR, FOXO1, ABCB7, NEDD4L, DDA1, PLEKHA3, FGFR2, SAP30, UBE2C, KIF2C, EAPP, MUS81, SLC44A1, GRID2, FOXN3, LYPD1, HNRNPA2B1, HMBOX1, SRSF4, DUSP12, ABCF2, ARHGAP11A, ZNF428, ARMC6, SUSD6, ERRFI1, PSMG2, PRCC, GSK3A, ABHD11, GXYLT1, SLC7A11, FANCC, ALCAM, BUB3, RTN2, TLE1, TSC22D1, INO80C, GRHL2, LARGE1, RPL15, KCNMB4, NKTR, MSC, NAALAD2, RPL9, TMEM170A, RBPMS, EOMES, ZNF516, EXPH5, G3BP1, FOXP1, EIF3F, CACNA1A, APP, B3GALT4, DSCC1, MAGED2, TNFAIP2, CER1, MAST1, CDC42BPA, GNAI1, LSM4, GDAP1, ZEB2, UGT8, TIAL1, TUBG1, IGFBP2, CCND1, STAT3, TRIM24, DPAGT1, GTPBP3, AP5M1, HIF1AN, RETREG3, RSRC2, SENP2, MRPL15, RAB25, ZSCAN2, FBXO11, NMU, MOSPD3, LOXL2, POU2F1, PCBP1, HEPH, HBP1, NUCKS1, NBR1, C1orf174, SMG7, BTG1, MORF4L2, DCAKD, TAF15, C14orf119, TTF2, SKA2, NFE2L3, DNAAF9, KDM3A, TEAD2, SNRPN, PIP5K1C, SNAPC3, SGMS1, ZNF331, KANK1, CDK14, ANP32B, KAT6A, ABTB2, SFRP2, H2AC25, H2AJ, SINHCAF, PPP2R3C, MED25, SC5D, AASDH, WDR81, PRDM14, NKIRAS1, TLE2, OBSL1, PPM1B, FOXJ2, TNRC6A, SPRED1, ZCCHC3, UFD1, KIF26A, ZCCHC14, MTF2, COPB1, GET3, KIFBP, KCNN2, APEX1, XRRA1, MRPL43, EPM2AIP1, CNOT8, CBX5, STAP2, SFPQ, MAP3K12, LINGO1, NCBP1, TUBB, KPNA3, UBE2D3, PITX2, TRIT1, MRPS23, OGT, RNF14, RAD54B, FBXO16, ORC6, TGIF2, PRPF19, SAV1, TRIM22, HSP90AB1, PIN4, ST3GAL2, ZNF668, UBALD2, VCPKMT, SUGP2, PRDX1, NIT1, CDK16, H2AX, CRIM1, DTNA, PSMB1, EIF4G2, H3-3B, RBM39, SOX2, ARID4B, PRKRIP1, BMP2, HHEX, SFXN1, MEX3C, AKIRIN2, TMEM245, ARID1B, CLP1, CRIPTO, SULF1, CCN1, ATAD2, ARHGAP1, PHF8, APH1A, RAB17, ALPL, PCSK5, PTN, AVEN, SLC3A2, PPP1R10, TRIM16, SCNN1A, HDAC9, RIF1, PPP2R1B, TBL1XR1, DHRS3, PIP4P1, RASL11B, DNAJC2, C1orf21, BAMBI, SRSF7, FZD7, WDR36, AKIRIN1, UBE2T, TDRP, LRAT, BTF3L4, RANBP10, DPYSL3, PIK3R3, LAMTOR2, ATP5PB, ANO8, NUFIP2, FZD3, MTSS1, KDR, RPS18, IDH3G, WDFY2, AGO2, FEZ1, PLIN2, TNC, OXA1L, CBY1, TXNRD1, NEMF, SSBP3, ETHE1, RAB5A, SDCCAG8, LASP1, BUB1B, COA7, MED12, NANOG, SPAG9, DVL2, RAB3GAP2, PPP1R15A, AMOTL1, POLE3, TCF7L2, FBXW11, TIMM8B, CAPRIN1, ARID5B, TCF20, HECTD2, RASGRF2, UFM1, KLF5, RSF1, KIF15, PARG, TXNDC12, PDCL, DPYSL2, SLC38A2, CEP95, NDUFA11, ZNF335, SERPINA1, EGR3, SMAD3, DDX39A, CALR, ARRDC3, JUP, OSBPL1A, PAXBP1, HSD17B12, PRR11, GRK3, CDC45, IK, SEMA6A, ORC1, RPS26, ZIC2, UBP1, VCAN, ZNF300, TBC1D10B, AP2A1, BCLAF1, FAXDC2, RPL36A, PAK1, NDUFB5, ECPAS, UBE2W, RCOR3, PDPN, CFAP20, TIPIN, PNMA1, HIKESHI, TBC1D17, ELP6, ILF3, ACO2, PLPP5, VIM, PLEKHG3, PLPP1, URM1, PGM2L1, AAMDC, IRX2, KLHL5, YJU2, FZD1, GSK3B, DIAPH3, BCL9, ATF3, DCAF11, ZIC1, SKIL, ACOT8, CCN2, UQCR10, KIF11, DDX21, ZNF140, ZNF677, SAT1, UBC, HNRNPC, KNTC1, RPLP1, ARFGEF1, AP3B1, CLIC4, WDR77, SCG3, CREB3L4, FAM124A, THOP1, PTPN2, SLC7A5, C12orf60, SET, ALDH7A1, CLN3, CABLES1, ZNF286A, ARIH1, MRPS31, FBXL14, OGA, HNRNPA1, HEXIM2, RPL30, ZNF664, KIF20B, AKT1S1, GNG10, TMSB10, FAM168A, HDAC2, CXCL5, CDK12, ANP32A, IGF2BP3, MSL3
Column: 13287_2022_2913_MOESM2_ESM.xlsx-工作表2-Unnamed_20
Caption: Firstly, we recruited **2**  Additional file 2. Table S1. The twenty-six stem gene sets acquired from StemChecker database to identify colorectal cancer subtype

Genes (469): CYP21A2, COPS2, LDB2, ADAM7, TPM1, ENTPD1, CTNNBIP1, GSTT2, ADAMTSL1, PRDX3, MAP2K7, KLC3, FXYD3, GPANK1, CDH23, BLM, RALGDS, PHB2, NEUROD2, ACTA1, KLRG2, SLC2A12, SNAP23, OR7D4, PRDM13, GBP2, CTNNA3, PRDM14, KCTD18, ETFDH, ENPP7, KDM4B, COL4A4, PLCL1, LY6D, ARL5C, GUSB, CCDC33, ARHGAP40, TCP1, ABCG8, CA9, GPR119, GAB3, ZSCAN10, TMEM204, DNAH8, SMU1, BICRA, H3C2, PKP1, GYS1, SF3A1, KDM5C, ACBD3, RASEF, SUB1, CLASP1, MED12, FBXW2, TAF12, ARID4B, ZNHIT3, GK5, E4F1, APLF, RIN1, H4C12, ASTN2, TSPAN4, C22orf15, DARS1, ANKRD1, SFPQ, CD34, LIF, ZSCAN32, ASAP1, MAP3K1, CDX2, C2orf69, SENP6, CD59, ARFIP2, ANKRD31, TBC1D10A, HSPB7, DNAAF19, CAPN2, POLR2E, APLP2, GYPC, PRDM9, ZNF786, SLC25A23, ZFP36, NXF1, PLS3, MED13L, FUBP1, TAF7, PPOX, TCL1A, FAM174C, PARP3, BCL6B, EMX1, GC, IBSP, MMP15, APC, PLPPR2, TMEM94, WDR53, CFAP47, CCDC60, KLRG1, CIMAP1C, WDR5B, MAGEB5, LCE1E, DFFA, CHST1, HNRNPU, OR2H1, DDIT3, EDF1, UBR5, RBM17, CTDP1, ITPKA, STK10, OPN1SW, TFPT, GJA8, PHB1, DOC2A, TADA2B, AHCTF1, COXFA4L2, NFRKB, CLPP, SIRAL1, SOX14, TCEAL1, ZNF138, ZIC4, CPSF3, CENPQ, EP300, PCF11, NALCN, RAD17, MYO6, YJU2B, VARS1, IGFBP6, SRSF3, CHRNE, KIR3DL1, MED24, ICA1, TIGD3, LARS1, GLUD1, MCRS1, SERPINB2, CCT7, RMDN2, GUCY1A1, NELL2, H1-10, P2RY12, MBOAT1, OR5K4, SCGB1A1, RUFY4, LUC7L3, GJB1, MASP1, SUV39H2, RNF216, SYNCRIP, PLPP6, UBXN8, NBPF15, HS3ST3B1, NPEPL1, FXYD7, EIF2B4, KEAP1, GBE1, CORT, ZNF513, MAGEH1, MS4A6E, MMP24, SBSPON, ADAM28, WBP1L, PSTPIP2, GSTP1, LPAR2, TRPA1, CASP2, TFDP2, GABRP, PITX1, NUDT8, PRELP, SFXN3, ZNF546, MED13, PNPO, MBTD1, C6orf163, PSMD2, ZNF43, SERPINB10, SMPD1, GAD2, CCNK, COL11A1, SLC2A9, RICTOR, FIG4, AGPS, ANXA4, CPT2, KRTAP22-1, KRT39, KPNA5, DERL2, BDP1, ETF1, ZC3H18, TOB2, TAFA1, MS4A2, CDH19, ACSS1, TTC4, ZNF711, DRG2, TTC39B, ZNF35, SETD1B, ISL1, POU5F1, ZNF197, CLRN3, TPR, UFSP1, CLTA, RAP1GAP, RHOA, METTL26, RTL8A, DENND10, ABTB1, ECHDC1, NHLRC1, PXN, EIF2B1, FAM120B, TRAIP, ATOH8, AADACL2, INCA1, CAMP, NDUFV1, MYBPC2, ACTL6B, SPEM2, CHRDL1, DCTN2, IL38, FGL1, SRRT, ADA, LMO1, MYBPHL, HIVEP3, ITSN2, CHCHD10, CRLF1, CYBA, ZDHHC15, MED28, GLRB, NRSN1, SERTAD2, MED19, KATNBL1, MED14, LPAR5, FTSJ1, CDC37L1, PIM2, CLTB, UBE2V1, GRK2, ALDH5A1, YAP1, SLC46A3, SPINK7, SRRM4, P2RY11, ACADS, ATP1A3, CNOT1, SLC16A3, KIRREL2, GSPT1, UPP2, DBX2, CGGBP1, SVIL, CRACR2B, CCDC184, PDE2A, PODNL1, CDK12, HNRNPD, HINT1, TAX1BP1, MOCS1, CERCAM, KIF7, WBP2, RBM10, RRAS, SLC25A42, ZNF354A, EYA3, TRAM2, INO80E, DEFB126, TPD52L1, CREBL2, VWF, KREMEN1, SF3A3, IMPG2, CYP11B2, DNAJC10, OR1D2, ARL4C, MVP, SLC17A9, NUP107, BEST1, TTC23L, SYF2, RBBP6, ADIPOR1, NFKB1, POLH, HCFC1, ZNF136, SAMD7, PDZD11, SLC52A1, NT5DC1, ZSWIM9, HADHA, CSTB, FBXL6, CDH18, PKLR, FAM114A1, FOXJ3, HEMK1, FTL, HES6, SYTL4, RAD9B, OXA1L, PLIN2, LVRN, MR1, NBEAL1, PPP1R15B, CCL2, KLK5, ZFP64, FIBIN, CCDC74A, EIF2B3, HELZ, MAGT1, RNF40, HMOX2, COX6A2, MALL, NMUR2, HMCN2, WDR82, COPS4, OLFM1, ALKBH8, XRCC1, ADAMTS1, INAVA, ACTR1B, CTSE, PCDHA1, ACTR6, PXYLP1, EIF2B2, PROP1, TIFA, GLO1, H4C7, GFER, ECE2, TAF2, P2RX2, TAAR5, KIF19, HDX, EIF2S2, ODF2, WAC, YIPF7, LTA4H, DNAI7, GTF2H3, PSPH, EMP3, MED17, TAS2R45, CCDC74B, PPP2R3A, SPI1, PRDX6, OMD, TMED3, CENPA, YY1, STK4, ANGPT4, ZDHHC20, PITX3, SOAT2, TALDO1, ULK2, TMEM14B, TMEM14C, ALDH1L2, ANGPTL6, MRPL58, NCBP1, REXO1, PRG3, DLGAP1, BAIAP2L1, GPS1, SH3BP4, GALNT18, MRPL51, CDC42, MAGEB4, SON, PRSS58, BPNT2, AIPL1, CLCN1, NRROS
Column: 13287_2022_2913_MOESM2_ESM.xlsx-工作表2-Unnamed_21
Caption: Firstly, we recruited **2**  Additional file 2. Table S1. The twenty-six stem gene sets acquired from StemChecker database to identify colorectal cancer subtype

Genes (135): HNF1A, ZIC3, FGF2, BMPR1B, INHBB, AXIN1, FGFR4, ID3, BMP4, LHX5, WNT10A, PIK3CD, NANOG, ACVR2A, RIF1, WNT5A, PCGF6, PCGF5, APC, OTX1, JAK3, TCF3, WNT10B, NEUROG1, ZFHX3, WNT5B, SOX2, BMI1, ACVR1C, HESX1, FZD3, MYC, ID2, FZD1, NODAL, RAF1, DLX5, WNT16, IGF1R, PIK3CG, WNT8A, ONECUT1, WNT11, DVL2, WNT7A, POU5F1, WNT9B, SMAD2, JARID2, INHBC, NRAS, JAK1, BMP2, FZD5, MEIS1, MAP2K1, STAT3, PIK3R3, WNT4, PIK3CB, LIF, MAPK12, KLF4, MYF5, FGFR1, SETDB1, PCGF1, BMPR2, KRAS, ESX1, FZD9, FGFR3, MAPK3, WNT8B, MAP2K2, ACVR1, IGF1, FZD4, MAPK11, REST, PIK3R1, AKT3, KAT6A, FZD6, WNT9A, INHBE, FGFR2, ID1, SKIL, AXIN2, PIK3R2, HAND1, PIK3R5, PCGF3, PAX6, PIK3CA, ACVR1B, FZD2, WNT3, LIFR, PCGF2, CTNNB1, ID4, DUSP9, DVL1, TBX3, FZD7, SMAD3, MAPK14, INHBA, FZD8, WNT1, AKT2, WNT6, FZD10, POU5F1B, HRAS, AKT1, ACVR2B, MAPK13, ISL1, SMAD4, GRB2, WNT7B, SMAD5, IL6ST, ESRRB, JAK2, WNT2, SMAD1, MAPK1, BMPR1A, DVL3, SMAD9, GSK3B
Column: 13287_2022_2913_MOESM2_ESM.xlsx-工作表2-Unnamed_22
Caption: Firstly, we recruited **2**  Additional file 2. Table S1. The twenty-six stem gene sets acquired from StemChecker database to identify colorectal cancer subtype

Genes (28): HHEX, EPAS1, FOXD3, NANOG, LIN28A, GATA6, HIF3A, CRIPTO, SALL4, EOMES, DKK1, NR6A1, SMAD2, PBX1, EPHA1, PRDM14, KLF4, ZSCAN10, GSC, POU5F1, STAT3, ZIC3, SOX2, CDX2, FGF2, NR5A1, SMAD4, TSC22D1
Column: 13287_2022_2913_MOESM2_ESM.xlsx-工作表2-Unnamed_23
Caption: Firstly, we recruited **2**  Additional file 2. Table S1. The twenty-six stem gene sets acquired from StemChecker database to identify colorectal cancer subtype

Genes (131): PSCA, LGR6, HMHB1, TMEM18, SMARCE1, PRMT7, PIK3CD, SKIC8, BCOR, FES, ERF, RTF1, RNF43, GSK3B, MYO1G, PUM1, PUM2, KLF4, PCGF2, IL3, ARID1B, DCSTAMP, EZH2, YLPM1, ERAS, GNL3, USP36, TCF7L2, KRT17, NR0B1, MTF2, SOX2, SPRED2, CDK2, LGR4, CENPF, MACF1, SMARCA4, RUNX2, TET1, ATAD3B, ARID1A, CDCA4, CRTAC1, CDCP1, MSI1, SMARCD3, CXCR4, PADI4, PIWIL2, PSIP1, CDKN1A, PTPRQ, DGCR8, SMARCA2, PHF19, METTL14, STK4, KDR, PAF1, LEO1, SMARCC1, EZH1, PRDM14, NR2C2, HMCES, TRIM71, MSI2, ACTL6B, ARHGAP45, ZNF281, PIK3CA, HESX1, DLK1, NANOS2, GPM6A, ATG7, EPCAM, WWP2, LGR5, ZHX3, LIN28A, CHD1, FOXO4, ZFP42, DPF1, KMT2E, ZNRF3, SPRED1, SNAI2, STK3, WWTR1, PHF10, ACTL6A, PSMD11, USP44, DPF3, TMSB4X, TRNP1, EIF5A, CCR1, TP63, NLK, CXXC5, SMARCD1, ELAVL1, SRRT, SALL4, SMARCC2, MGME1, KIT, JARID2, BATF, MELK, ELL3, MST1R, CD34, TBX6, GDF3, EIF5AL1, EIF5A2, PDGFRA, HMSD, CTR9, CHRDL1, IL11, POU5F1, NR2C1, CDC73, KITLG, SMARCB1
Column: 13287_2022_2913_MOESM2_ESM.xlsx-工作表2-Unnamed_24
Caption: Firstly, we recruited **2**  Additional file 2. Table S1. The twenty-six stem gene sets acquired from StemChecker database to identify colorectal cancer subtype

Paper: PMC9185878 (part 2 of 3)
